Paper: PMC12120967
Gene lists read by software from the paper's tables and supplementary files (Rummagene). Names were converted to human gene symbols, whatever the organism studied; row order is not kept.

Column: v1.xml-TABLE_2-Gene_annotation
Genes (10): AHRR, ALPG, ANPEP, CYP1B1, F2RL3, NEUROG1, PPCDC, PRSS23, RARA, SLC29A1
